Paper: PMC7325161 (part 4 of 4)
Source: Rummagene, which extracts columns of genes from supplementary tables. Genes are given as human symbols even where the study used another organism, and not in the table's order.

Column: 13059_2020_2043_MOESM3_ESM.xlsx-80WGSsamples_deFuse_SV_compare-geneB
Genes (825): AACS AAK1 ABCA9 ABHD12B ABL1 ABL2 ABLIM1 ACBD5 ACER3 ACR ACRV1 ACTR3C ADAMTS4 ADAP2 AFF1 AFF3 AFG2A AGAP4 AGAP5 AGAP9 AGBL4 AHI1 AKAP12 AKAP17A AKAP8 AKR1C1 AKR1E2 AKT2 ALAS2 ALG11 ALKBH4 AMY1B ANAPC1 ANKLE2 ANKRD13A ANKRD18B ANKRD30BL ANKRD36 ANKRD36C ANKS1B ANP32B ANTXR1 AOPEP AP3B1 APBB3 APOBEC3D AR ARF1 ARF3 ARFGEF2 ARHGAP1 ARHGAP15 ARHGAP26 ARID4B ARIH2 ARL10 ARL13A ARL17A ARL17B ARMCX3 ARMCX4 ASNS ASPH ATAD3A ATAD3B ATF7IP ATP2A2 ATP5IF1 AVL9 AZGP1 B2M B3GNT6 BABAM2 BBS12 BCAP29 BCL7B BCO2 BCR BDH1 BLOC1S6 BMP1 BMS1 BRCA1 BRD1 BRD3 BROX BSG BTBD7 BTN2A1 BTN3A3 C10orf67 C14orf132 C1QL1 C1QTNF4 C8orf33 CACNG8 CAMK1D CAMLG CANX CAPN6 CAPN9 CASP8 CASP8AP2 CASTOR2 CATSPER2 CC2D2A CCDC144A CCDC28A CCDC57 CCDC7 CCDC90B CCND2 CD163 CD2BP2 CD46 CD53 CD99 CDK11A CEP104 CEP135 CEP295 CFAP206 CFAP251 CFAP54 CHD2 CHFR CHGB CHMP1B CIITA CIMIP5 CKLF-CMTM1 CLIC6 CLPTM1L CNBD1 CNMD CNOT2 CNPY4 CNTROB COLGALT1 COMMD4 COP1 CPA6 CPPED1 CRACDL CREBBP CRLF2 CROCC CSF1R CSNK1E CSNK1G2 CSRNP2 CTCF CTDP1 CTNNA1 CTSB CUX2 CXADR CXCR4 CYP27B1 CYP3A5 CYREN CYSLTR1 CYSLTR2 CYTH1 CYTL1 DAND5 DAPP1 DAZAP1 DBNL DBR1 DCAF4L2 DCX DDC DDX10 DEDD DEMA1 DENND2A DENND6A DGKH DIO2 DIP2C DIPK2B DMRTC1 DNA2 DNAH10 DNAJC25-GNG10 DPY19L2 DRAXIN DSCAM DTD2 DYRK1A E2F2 EBF1 EFCAB11 EHD4 EIF3C EIF4A2 EMP2 ENAM ENTPD1 EPB41 EPOR ERCC4 ERG ERMN ESRRA ETFBKMT ETV6 EXOSC2 EZR F2R FAAH FAM107A FAM86B2 FAM90A1 FAM90A14 FAM90A26 FAM90A8 FAM90A9 FANCD2 FANCI FAT3 FBXO28 FCAR FHIT FHL3 FITM2 FNDC3A FOXJ3 FOXO1 FPGS FRG1 FRMPD2 FRY FSTL4 FUT6 FYCO1 GAB2 GABPB2 GADD45GIP1 GARIN1A GATD1 GBP4 GBP7 GGTLC1 GH2 GIGYF2 GIPR GJC3 GLRX5 GLUD1 GNAQ GNAS GNG12 GNG5B GNMT GOLGA2 GOLGA6L9 GOLM2 GOSR1 GPD1L GPNMB GPR32 GRB2 GREB1 GRK2 GSX1 GTF2H2 GTF2I GTF2IRD2B GTF3C6 GUF1 GUK1 GUSB GYPC GYPE H2BC17 H2BC21 H4C12 H4C16 HAPLN2 HAUS8 HBA1 HBA2 HBG1 HBS1L HERC2 HES2 HEXD HFM1 HINT1 HLA-A HLA-B HLA-C HLA-DPB1 HLA-DQA1 HLA-DRB1 HLA-F HNRNPA2B1 HNRNPA3 HNRNPUL1 HSD17B12 HTR1B IFITM1 IFITM2 IFITM3 IFT25 IGSF3 IGSF9B IL10RB IL17B INF2 INHBC IQCJ-SCHIP1 IRF2BP2 IRGQ IRX4 ISX ITM2A ITPK1 ITPR2 JAK2 JDP2 JSRP1 JTB KALRN KANSL1 KBTBD12 KCNJ10 KCTD10 KIAA1191 KIAA1328 KIAA1549 KIF16B KIF27 KIF3A KLF10 KLF16 KLF17 KLF2 KLHL1 KLHL24 KLRD1 KLRG1 KMT2A KMT2C KRT15 KYNU L2HGDH LAMB4 LAS1L LCA5 LILRB1 LILRB2 LIN7A LIPH LPGAT1 LRCH1 LRIF1 LRMDA LRPAP1 LRRC28 LRRC37A LRRC37A2 LRRC37A3 LRRC41 LRRC57 LY75 LYSMD4 MACF1 MAD1L1 MAFK MAGT1 MAP3K7CL MAP4K5 MAP7 MATR3 MBNL2 MCFD2 MCM4 MDFIC MDH1 MED20 MED22 METRNL METTL21A METTL2A MFSD1 MGLL MICAL3 MKNK2 MLLT3 MLNR MLXIP MME MOB3A MOB4 MORF4L2 MRC1 MRM2 MRNIP MRPL48 MRPS18A MSH5 MSH6 MSR1 MT-CO1 MT-ND1 MTCL2 MTIF2 MTMR12 MTMR3 MTMR9 MTO1 MTREX MYB MYH11 MYO9B MYT1 NADK NAIP NATD1 NAV3 NBPF11 NBPF12 NBPF15 NCOR1 NCOR2 NDRG1 NDUFA9 NDUFB5 NECAP1 NEDD4 NEFH NEIL2 NFASC NFATC3 NLGN1 NLRC5 NMT1 NNT NOL4 NOL4L NPLOC4 NPM1 NRCAM NRIP1 NRIP3 NRXN3 NSD2 NTRK3 NUBPL NUMA1 NUP155 NUP214 NUSAP1 NUTM2B NXF3 NXPE1 OCA2 OCLN ODF2L OFD1 OGFOD1 OR2B6 OR4K2 OR4N2 OR8G5 OSMR OTUD3 P2RY8 PABIR3 PACS2 PAIP2 PAK1 PAN2 PANK3 PARD6G PARP8 PAWR PAX5 PBX1 PCDH15 PCDHB3 PCDHB7 PCGF5 PCNT PDE4DIP PDE6B PDGFRA PDGFRB PDHA1 PDK4 PDPR PER2 PGD PHC3 PHKG1 PI16 PI4KA PID1 PIK3C2B PIK3R3 PIM3 PINLYP PIWIL1 PKNOX1 PKP4 PLA2G12A PLCB1 PLD5 PLEKHH1 PLEKHO1 PLGLB1 PLGLB2 PML PMPCA PNRC1 POLE4 POM121 PPEF2 PPP2R5C PPP3CC PRKCB PRKCQ PRKN PRR4 PSD2 PSG5 PSG8 PSPC1 PSTPIP2 PTAFR PTK2B PTMA PTPRC PTPRM PTPRQ PUS3 QPCTL RAB13 RAB15 RAB33B RAB38 RAB4B RAB8A RABGAP1L RAD50 RALGDS RASL10A RBBP5 RBFOX2 RBM34 RBM38 RBM4 RCN1 REEP3 REXO1 RGPD2 RGPD8 RGS3 RHOA RHOU RIC3 RILPL2 RIMKLB RIN2 RNASET2 RNF123 RNF126 RNF135 RNF138 RNF168 RNH1 ROPN1B RPS3 RRP1 RTKN2 RUBCN RUFY3 RUNDC1 RUNX1 RUNX1T1 S100A16 S100Z S1PR3 SAMD9 SAXO4 SCGB2A1 SCO1 SDHA SEC14L1 SEC14L4 SEC22B SET SETD2 SETSIP SF1 SFT2D2 SFTPB SGTA SGTB SH2D4B SH3BGRL2 SH3BP1 SH3D19 SH3GLB1 SHANK1 SHROOM1 SIMC1 SIX4 SLBP SLC25A2 SLC26A9 SLC31A1 SLC35E2B SLC38A11 SLC38A6 SLC39A13 SLC3A1 SLC44A1 SLC5A5 SLC60A2 SLC66A2 SLC71A1 SMARCA5 SMARCC2 SMCHD1 SMG7 SMIM3 SMN1 SMN2 SMURF2 SMYD3 SNAP29 SNN SNRK SNRNP35 SNX8 SOS2 SP4 SPOCK1 SPRING1 SREK1IP1 SRGAP2 SRGAP2B SRP19 SRSF12 SRSF9 SSB SSBP2 SSX1 ST3GAL5 ST8SIA5 STK3 STK31 STMP1 STON2 STX16 STYX SUFU SUPT20H SUPT3H SURF6 SV2B SVOP SYCE2 SYNJ2 TACC1 TAF3 TAGLN TANC2 TARDBP TARS2 TASP1 TBC1D5 TBC1D8B TBCEL TBX19 TCF3 TCN1 TCP1 TECTA TENM1 TEP1 TFCP2 TFE3 TGFB1 THADA THEM5 TIMM23B TJAP1 TKT TLCD3B TLR10 TMA7 TMED5 TMED9 TMEM106A TMEM132C TMEM138 TMEM167A TMEM209 TMEM217 TMEM236 TMEM71 TMIGD2 TMOD3 TMSB15B TMUB2 TMX4 TNFRSF10B TNNT3 TNRC6A TNS1 TOMM20 TOR1AIP2 TPM4 TPST1 TRABD TRAF3IP2 TRAPPC9 TREM1 TRIM13 TRIM22 TRIM38 TRIM59 TRMT9B TRNAU1AP TRPM6 TSPAN10 TSPAN14 TTC3 TTLL3 TTYH3 TUNAR TYRO3 TYW1 TYW1B UBAC2 UBALD2 UBC UBIAD1 UGT3A2 UHRF1 UNC45A UNC45B UNK UPK3BL1 UPP2 URAD USP18 USP28 USP33 USP53 UTP23 VAV3 VMA21 VPS53 VSIG1 WDFY2 WDPCP WDR55 WDR62 WHAMM WNT9A WNT9B WT1 WWOX XRCC2 XRN1 YBX3 YWHAB YWHAG ZC3H11D ZC3H12B ZC3H12C ZCCHC7 ZDHHC11 ZFTA ZHX1 ZMYM5 ZMYND11 ZNF101 ZNF117 ZNF124 ZNF217 ZNF254 ZNF264 ZNF283 ZNF320 ZNF334 ZNF34 ZNF347 ZNF394 ZNF417 ZNF439 ZNF468 ZNF483 ZNF510 ZNF521 ZNF526 ZNF528 ZNF529 ZNF543 ZNF578 ZNF586 ZNF587 ZNF596 ZNF665 ZNF696 ZNF700 ZNF724 ZNF726 ZNF761 ZNF765 ZNF808 ZNF814 ZNF816-ZNF321P ZNF845 ZNF875 ZNF90 ZNG1E ZNG1F ZNRF3

Column: 13059_2020_2043_MOESM2_ESM.xlsx-2_Benchmark_test-Unnamed_14
Caption: tumor (n = 13), and brain tumor (n = 38) (Fig. 4a, Additional file **2**)  Additional file 2. Additional tables. This file contains information about benchmark samples (tab 1), performance evaluation of benchmark samples by different algorithms (tab 2), sample information about TCGA GBM cohort (tab 3), cancer gene fusions identified in TCGA GBM cohort (tab 4 & 5) and reference files used in CICERO analysis (tab 6)
Genes (64): ABL1 ASPSCR1 ATF7IP BCR CBFB CRLF2 CRTC2 DEK DIP2C EBF1 EPOR ERG ETV6 EWSR1 FGFR1 FGFR3 FLT3 FYCO1 IGH IQGAP2 JAK2 KAT6A KDM6A KIAA1549 KMT2A LCP2 LRCH1 MACF1 MAP7 MLLT3 MYB MYBL1 MYH9 NAV1 NPM1 NUP214 P2RY8 PAG1 PAN3 PAX3 PAX5 PAX7 PML QKI RCSD1 RUNX1 SEC23B SETD2 SPG11 SS18 SSBP2 ST6GAL1 SYNCRIP TCF3 TERF2 TNIP1 TPR TRB USP9X ZC3HAV1 ZEB2 ZFAND3 ZFTA ZMIZ1

Column: 13059_2020_2043_MOESM2_ESM.xlsx-2_Benchmark_test-Unnamed_19
Genes (68): ABL1 ABL2 AFF1 ALK BRAF BZW1 CCDC12 CD163 CNBD1 CREBBP CRLF2 CSF1R DGKH DYRK1A ELF1 ELN EPOR ERG ESR1 ESRRA ETV6 FGFR1 FLT3 FOXO1 HOXA11 IGH IGK IL2RB JAK2 MAML2 MLLT3 MMP16 MYB MYH11 NOL4L NSD2 NTRK2 NTRK3 NUP214 PATL2 PATZ1 PBX1 PCDHGC5 PDGFRA PDGFRB PNRC1 PPFIBP1 PTK2B RAF1 RANBP2 RARA RPP30 RUNX1 RUNX1T1 SMCHD1 SNX2 SSX1 TACC1 TACC3 TFE3 TSLP TTYH1 USP2 WT1 YAP1 ZCCHC7 ZNF384 ZNF521

Column: 13059_2020_2043_MOESM2_ESM.xlsx-2_Benchmark_test-Unnamed_27
Genes (27): ABL1 ABL2 BRAF CRLF2 CSF1R EPOR ERG ETV6 FGFR1 FLT3 JAK2 KDM6A KMT2A MYB MYBL1 NPM1 PAX5 PDGFRA PDGFRB SSX1 TACC3 TCF3 TFE3 USP2 USP9X WT1 ZFTA

Column: 13059_2020_2043_MOESM2_ESM.xlsx-4_TCGA-GBM_cancergene_fusions-Unnamed_2
Genes (27): AKAP9 AKT3 ARID1A ARID1B BMPR1A CRTC1 DDIT3 EGFR EML4 FGFR3 HMGA2 JAZF1 MAP3K13 MDM2 MLLT3 MTOR NAA30 NCOR2 PGD RPL41 SDC4 SEC61G SKI SYNGAP1 TFG TNRC6A WBP1L

Column: 13059_2020_2043_MOESM2_ESM.xlsx-4_TCGA-GBM_cancergene_fusions-Unnamed_3
Genes (27): ADGRG7 BEND5 CAMTA1 CASK CD37 CPT1C DHX37 EGFR GCSAML GLI1 HSP90AB1 IZUMO3 KLHL26 KRT86 LIPA NACA NUP107 PON2 PRKCB RNF31 SEPTIN14 SPCS1 SSU72 SUFU TACC3 TERT TIAM2

Column: 13059_2020_2043_MOESM2_ESM.xlsx-5_GBM_CICERO_cancergene_fusion-Unnamed_1
Genes (62): APC ARID1A ARID1B ARID2 BCORL1 BMPR1A BRAF CAMTA1 CDK4 CDKN2A CHD4 CRTC1 CUX1 DCC DDIT3 EGFR EML4 EPS15 ERC1 FAS FGFR3 FKBP9 GLI1 HIP1 HMGA2 HSP90AB1 IKZF1 JAZF1 KDR KIT LIFR LRIG3 MAP3K13 MDM2 MDM4 MGMT MLLT3 MSN MYH9 NAB2 NCOR2 NF2 NFKBIE NOTCH1 NTRK1 PDGFRA PIM1 PTEN QKI RB1 ROS1 SETD1B SH2B3 SKI SMAD4 SPCS1 STAG2 STAT6 TERT TFEB TFG VTI1A

Column: 13059_2020_2043_MOESM2_ESM.xlsx-5_GBM_CICERO_cancergene_fusion-Unnamed_3
Genes (66): APBA2 ARID1A ARID1B ATP2B4 BCAN BCR BMPR1A CCDC127 CEP85L CRTC1 CUX1 DCC DDIT3 DRG1 EGFR EML4 EPS15 ERC1 FAS FGFR3 FKBP9 FOXK1 GPHN HMGA2 HSP90AB1 JAZF1 KDR KIT KLHL7 KRT6A LIFR LRIG3 MAP3K13 MDM2 MLLT3 MSN MTAP MTOR NAA30 NAB2 NCOR2 NF2 NFASC PCDHGC3 PDGFRA PGD PIM1 PTEN RALGAPB RB1 SDC4 SEC61G SETD1B SH2B3 SKI SMAD4 SOX13 SPRING1 STAG2 STOX1 SUDS3 TFEB TFG TMEM165 VAV2 VTI1A

Column: 13059_2020_2043_MOESM2_ESM.xlsx-5_GBM_CICERO_cancergene_fusion-Unnamed_8
Genes (71): ADGRG7 AGBL4 APC ARID2 BCORL1 BEND5 BEST3 BRAF CAMTA1 CASK CD37 CDK4 CDKN2A CHD4 COQ10A CPT1C CTDSP2 DHX37 DIP2B EGFR ERP44 GLI1 GNS GSX2 HIP1 HSP90AB1 IKZF1 INHBC IZUMO3 KCND3 KIT KLHL26 LANCL2 LIPA MDM2 MDM4 MGMT MRTFA MTMR8 NFKBIE NOTCH1 NTRK1 NUP107 PAK3 PAPSS2 PCGF5 PDGFRA PNPLA1 PPM1H PTCHD4 QKI RAB3IP RAP1B RAX RNF31 ROS1 SDK1 SEC61G SEPTIN14 SLC29A1 SPCS1 SPECC1 SSU72 STAT6 SV2C TACC3 TERT TIAM2 TRABD2B VOPP1 ZNF804B
